Paper: PMC12149175
Source: Rummagene, which extracts columns of genes from supplementary tables. Genes are given as human symbols even where the study used another organism, and not in the table's order.

Column: DataSheet1.docx-0-Name
Genes (24): AKT1 ALB ANXA5 BCL2 BCL2L1 CASP3 CTNNB1 EGFR ESR1 FN1 GAPDH IL6 JUN MMP9 MTOR MYC PIK3R1 PPARG PTEN SRC STAT1 TGFB1 TNF TP53
